Paper: PMC7945006
Source: Rummagene, which extracts columns of genes from supplementary tables. Genes are given as human symbols even where the study used another organism, and not in the table's order.

Column: v1.xml-TABLE_3-Gene
Genes (5): CDKN1B, MEN1, RET, CASR, CDC73
